Paper: PMC5924487
Gene lists read by software from the paper's tables and supplementary files (Rummagene). Names were converted to human gene symbols, whatever the organism studied; row order is not kept.

Column: 12885_2018_4421_MOESM5_ESM.xlsx-工作表1-Unnamed_1
Caption: that they are involved in cell growth, apoptosis, angiogenesis and cell metabolism (Additional file **5**)  The genes function of protein-protein interaction with NF-κB, CREB, HIF-1α. (XLSX 14 kb)
Genes (60): PLIN2, HIGD1A, BNIP3, BARX2, SFTPA2, MSX1, BTRC, SLC2A1, IER3, HS2ST1, FAM162A, ERRFI1, MOG, NFKBIZ, BCL3, GTF2B, PCK1, CREBBP, CGA, VGF, ATF7, ADM, PFKFB3, PTH, RBX1, ELF3, TAF1, MSMB, CUL1, ARNT, COPB2, CRTC1, DR1, BRCA1, ENO1, NPC1, RELA, CFLAR, DUSP1, HIF1AN, MAP3K8, SLC5A5, DFFB, PFKFB4, B4GALT1, REN, FBXW11, PRKACB, KPNA3, EGLN1, PFKFB2, REL, RELB, NAA10, TUFT1, IKBKB, KCNIP3, TNIP2, GPX5, ARNT2
